Paper: PMC4139954
Source: Rummagene, which extracts columns of genes from supplementary tables. Genes are given as human symbols even where the study used another organism, and not in the table's order.

Column: srep06140-s1.pdf-10-Unnamed_0
Caption: Supplementary InformationSupplementary information
Genes (8): C12orf57, C2, C3, C4A, C5, C6, C7, C9
